Paper: PMC12880702
Gene lists read by software from the paper's tables and supplementary files (Rummagene). Names were converted to human gene symbols, whatever the organism studied; row order is not kept.

Column: pone.0328428.s010.csv--gene
Genes (256): H1-2, BCL6, SAG, ABHD2, KCNJ2, SFTPB, GGT5, CXCL8, HERC5, ADAM19, BMX, GPX3, PNLDC1, ANXA13, KCNH4, BST1, PGAP1, EGR3, F13A1, CRISPLD2, GCA, HSH2D, MARCKSL1, PLXNA2, PLEKHG6, GSC2, TREM1, IL1R2, TIAM1, SFTPC, SNX18, HERC6, PROK2, IFIT2, IFIH1, LAMB3, KMO, OLFM4, OSM, PTX3, HECW2, WDR27, PM20D2, DIRAS3, KLF2, CNR2, RAP1GAP2, MGAT5B, TARM1, IGFBP4, HSD11B1, ADORA2A, IL1B, NR4A2, RAB3IP, CACNA1H, PARM1, IL9, S1PR1, DGAT2, FOSB, HES1, CDHR4, OAS2, GPAT3, TRPC5, SLC34A2, SPP1, ITGA9, CD101, IL1RN, CSF3R, THBS1, RSAD2, VASH2, ELANE, HPSE, HRH2, GABARAPL1, EREG, NLRP12, TGFA, MXD1, PARD3, H1-6, BACH2, CXCR4, SHF, PTH1R, PLEK, SRPK3, BPIFB4, DNAAF3, DPP4, STEAP4, PCSK1, MYRFL, IFIT3, VSIG8, SDS, CD69, FYB1, C5AR2, IL1RAP, RASD2, CALN1, SLC40A1, GPIHBP1, MS4A3, KCNJ16, SCARF2, STXBP1, RHBDL1, TMEM204, CNGA3, XCR1, TPPP3, SIGLEC1, SLC2A9, MAMDC2, AMPD3, PRR16, CCN1, TPPP, ZDHHC1, ISG15, TIMP1, FGL2, ARG2, IL22RA2, ENKUR, NR4A3, THBD, FOXF1, BCL2L15, RAP1GAP, ISG20, ETS2, GADD45G, SLC8A1, H2AC6, GADD45B, MSH4, TXLNB, A2M, SNAI1, TIMD4, MCMDC2, H2BC3, TMEM213, MMP25, RFX2, CCNJL, PRSS8, SLCO4A1, TNFRSF4, NOS1AP, FAP, SUSD2, NMUR2, MGAM, MX2, ABCC6, TMEM154, RHOB, CXCL2, NRG1, CD300LB, SRSF12, MCTP2, MARCKS, RIGI, SELL, TGM3, IFNAR2, COL20A1, HBEGF, CX3CL1, PTAFR, SLC45A4, HES4, SRGN, IFIT5, SH3TC2, ARRDC4, ECM1, OSBPL10, KLF17, TMPRSS6, SLC16A12, AQP1, GABRR1, ADAMTS6, RABGEF1, VEPH1, ST8SIA6, PHACTR1, IGSF9, DHRS9, RIPOR2, CREM, CCDC184, NYX, PPP1R9A, AQP9, CCL22, TGM6, GPR84, TMEM45B, CC2D2A, SHROOM4, CSN1S1, CAPN14, CASS4, SFTPA1, ALPL, CSF1, PTPN5, ARHGAP6, CATSPERQ, E2F2, VAT1L, ADGRG3, ERG, HSPB9, TNFSF18, TCN1, IFIT1, ITM2C, PDE4B, PLAU, CMPK2, CFAP54, MX1, SDSL, CA4, CD5L, SLC22A1, SLC39A8, RUBCNL, SLC22A14, CXCR1, TMEM229B, LCN2, PEAK3, COL6A2, CXCR2, ZFYVE28, CCRL2, CFAP69, GPR4, NAIP, SLC16A7, MEFV, GPRIN2, PER1
